Paper: PMC5331287
Source: Rummagene, which extracts columns of genes from supplementary tables. Genes are given as human symbols even where the study used another organism, and not in the table's order.

Column: JDR2017-4729284.nxml--Name
Genes (16): CCL23 CCL5 CNTF CXCL10 CXCL9 IL10 IL13 IL17A IL1B IL1RN IL2 IL3 IL4 IL6 TIMP1 VEGFA
